Paper: PMC9503356
Source: Rummagene, which extracts columns of genes from supplementary tables. Genes are given as human symbols even where the study used another organism, and not in the table's order.

Column: pharmaceuticals-15-01120.nxml--Formulation_Code
Caption: select the optimal formulation components with the strongest potential to develop efficient RMP/THQ SNEDDS (**Table 1**)  Self-emulsification assessment of RMP/THQ-containing lipid-based formulationsBSOF1F2F3F4F5F6F7F8F9F10F11F12F13F14F15F16
Genes (10): F3, F2, F5, F12, F10, ATP5PF, F9, F7, F8, F11
